Paper: PMC7005266
Source: Rummagene, which extracts columns of genes from supplementary tables. Genes are given as human symbols even where the study used another organism, and not in the table's order.

Column: 41598_2020_58970_MOESM2_ESM.xlsx-SupplemetTable_RNAseq_15genes-15_concordantly_regulated_genes_in_all_three_ALL_cell_lines
Caption: in all three cell lines and are shown in the heatmap (Fig. 4e, Supplementary **Dataset**)  Dataset 1
Genes (14): ADAM10 CANT1 CCDC28A CGGBP1 CSK HNRNPA1 LITAF LZIC MDK MLLT11 SNX1 WBP1L WDR1 WDTC1
